Gene lists read by software from the paper's tables and supplementary files (Rummagene). Names were converted to human gene symbols, whatever the organism studied; row order is not kept.

Genes (5): IRAK4, BRD9, AR, STAT3, BTK
Column: molecules-27-08828.pdf-0-Target

Paper: PMC9785308
